Paper: PMC10874450
Gene lists read by software from the paper's tables and supplementary files (Rummagene). Names were converted to human gene symbols, whatever the organism studied; row order is not kept.

Column: 41598_2024_Article_54581.nxml-Table_2-Gene_symbol; 41598_2024_Article_54581.nxml-Table_2-Accession_number; 41598_2024_Article_54581.nxml-Table_3-Hub_gene
Genes (11): CCR5 CD2 CD53 CRK CSF1R CX3CR1 IL7R ITGA4 ITGAL ITGB2 PTK2B
